Gene lists read by software from the paper's tables and supplementary files (Rummagene). Names were converted to human gene symbols, whatever the organism studied; row order is not kept.

Genes (1037): IGFBP6 DBNDD1 CYBRD1 FHL1 PRUNE2 CDCA5 SLC7A5 PSD HSPB7 HYI ADCY3 TCF23 CBX7 SCD DPYSL3 SCNN1A NEK2 SPON2 LMNB1 MMP9 HLF EFEMP2 KRT19 STEAP3 PITX1 CSRP1 HIF3A SCNN1G FBXO17 F2RL1 CCDC80 LOC102724594 IRF9 S100A14 ABRACL RSPO1 RBM5 CCNA1 CCZ1 ESRP2 NLRP1 MYH14 LPP COL4A6 TFAP2A CA9 TSHZ3 BOC GAS1 ACAD11 CCNB2 HJURP RASSF7 CXCL12 PHYKPL MRPL38 RPL10 RBBP8NL SPC25 GABBR1 PDE2A STON1 IDH2 CXCL1 SKP1 GTF2I PLK1 COL9A2 MT1F EZH1 GIMAP5 CDKN3 MARVELD2 KRTCAP3 BICDL2 BUB1B PHC1 PLSCR3 EFNA4 TMC4 ZSCAN18 NCAM1 CHMP4A PDZRN3 FBXO32 GPRASP1 FAAH2 SYTL1 TMPRSS3 TTLL3 RIPOR3 MATN2 PEG3 PRR36 CENPA PPIF RGMA EMILIN1 XBP1 LHFPL6 ARGLU1 WNT7A ADHFE1 PKDCC SLC2A1 CLDN3 ENPP2 AMY2B LTB GSTM2 MXRA8 SYNE4 MMP11 PPM1K DMPK AOC1 GOLGA8B APOE MRPS24 TWIST2 FYN LAMC2 TCEAL2 LONRF2 PLSCR4 ALPL MMP23B COL26A1 TUBB6 TM7SF2 SDF2L1 BMERB1 IFFO1 ERBB3 RPL13 CDC20 TRO RAP1GAP HBA2 ADAMTSL5 TSPAN18 H3C4 MYO5B PERP ESPN CDKN2A ITGA5 MCM2 TSPYL2 SERINC2 LLGL2 ZCCHC12 HIC1 UCP2 ACACB FAP CAV2 HPN TMOD1 ANKHD1 DCDC2 ADAMTS10 H2AC6 PIGR TPM2 SPINT1 CDH1 AKT3 MSLN MYOCD XAF1 DLGAP5 JAM2 ADCY4 DMD ACKR1 PTTG1 CACNA1H KIF1A TNFRSF18 TSPAN2 OCIAD2 CTSV MMP15 SYNE1 FOXA2 UBR4 LIFR ECT2 ITGA11 E2F1 PRSS8 SOX4 CXCL14 SORBS3 LAT MAL DIPK2B TMSB10 H2AC8 AHNAK2 PLXDC1 HOXA11 CHKB NPIPB12 CCNE1 GALNT3 JPH4 FBXL22 EYA2 DEMA1 MEIS2 RASL12 PLAC9 DNAJB6 FOLR1 MYZAP SARNP CXCR4 GABRE ZEB1 SGCA TSPAN4 PRKCD SPEG FEZ1 MAF RNF208 PLN CHRDL1 EXOSC4 CAVIN1 LRRN4CL HOXB5 KIFC1 ILDR1 PHYHIP RERG CIB1 CACNA1C PTGFR CAPN13 ASRGL1 RNASE4 PRSS22 C1R HES6 PNISR PTH1R VAMP8 SELENOP AOC3 CAMK1 EMP3 OLFML3 APOL3 SACK1D ABI3BP EFS TGM2 C1orf53 TBC1D1 HOXD4 NMU B4GALNT3 EVA1C CALCOCO2 KRT7 JAM3 GYPC SLC34A2 GPS2 KSR1 ZNF280D MREG SEL1L3 TUBB4B MT1G ADGRA2 TPSAB1 RPS6KA1 SRPX TSPAN33 LTF DNAJC22 TFF3 LAMA4 MATR3 CCN5 ANLN LGR5 MYO15B NCAPH H3-3A SYNM SERTM1 MASP1 DDX47 CENPM SELENOM FERMT2 CHMP4C FNDC10 GRB7 IFI6 RAMP1 ERLN H1-2 KLC1 GALNT6 NDRG4 DDX39B UPK1B TSPAN1 ZNF410 ALDH1A2 FBN1 CDCA8 SMOC2 CALR TXNDC5 ADGRD1 BIK CAPS THEM6 GTF2IRD2 WWC1 PTGIS KCNMA1 RBFOX3 GLYATL2 PLEKHH2 ARHGEF16 RUFY3 CALD1 CGN RIPK4 C1QTNF1 RBM4 CES1 DACT2 B4GALT1 CASQ2 AOPEP ZCCHC24 ZNG1E TOMM6 CBLC CTSK MYH11 CXCL10 TSTD1 RHEX PHLDB1 SVIL APBB1 MCM4 ACY3 FUNDC2 HOXB8 GOLGA8A ABCA9 AGR2 AASS HSPA1A DLX5 RPS15A CDH13 PRPF40B ECHDC2 CFL2 PLIN4 TRIP13 ASPN SSC5D DDR2 AOX1 C4B NR4A1 PROM1 HERC3 FLT3LG KRTCAP2 FLNC TRAF4 ISG15 PCSK7 RNF183 SPINT2 POC1A PRAME NEXN GSN EBF4 CIRBP TIPE3 SERF1B PBX1 CYP1B1 ABCA8 CNFN PGM5 LMCD1 SPSB3 VAV3 GSTM5 COL6A1 GAS6 COL6A2 SMTN HOXD10 NDN MAMDC2 DMTF1 ST6GALNAC1 HSPG2 ALDH18A1 RPL37A NRTN KIF18B CMYA5 KIF2C TACSTD2 CDT1 MGP SLC22A3 TROAP RRM2 C1orf21 LEFTY1 KLF5 TACR2 ECM2 ENC1 DENND2B NHSL3 NFASC PSMA6 RPL17 TNFRSF21 ABHD11 NPIPA1 CHRDL2 EMCN GBP2 SAMD4A NDRG2 SERPINF1 ECRG4 RPL26 FBLN5 HMGB3 EIF3C HOXB6 IRF6 MEIS3 PKD1 ACOX2 PPP1R14C SNX15 LSR TJP3 SRSF5 RGS2 LAPTM4B EIF4A1 FRY OGN RPS23 SBK1 SAPCD2 TIMP2 PBK CYBA CCNA2 PDLIM3 CAV1 TIMM23 SYTL4 OSR2 RPSA2 COPZ2 KRT8 ROBO3 STARD9 MICAL3 TAGLN NPR2 MARCKSL1 C4A IDO1 B3GNT3 NUAK2 SEZ6L2 FAM110A CD24 SAA1 ADIRF LIMS2 CDC45 WT1 NPIPB4 EHF PLS1 TUBE1 EFEMP1 HK2 ELAPOR1 CP ARL6IP4 RAB25 NPIPB3 KCNE4 AARSD1 SHC2 KIF11 RPS3A DLX6 NUPR1 MUSTN1 TNXB LENG8 GTF2IRD2B RHPN1 TBC1D2B IL11RA ADAMTSL4 HOXB7 NCMAP GARNL3 RBM34 ELMO3 DCN CHGA BNC2 POLR2F LOC102724023 AQP1 SCGB2A1 KRT18 ANKRD29 MMP7 RHPN2 PDE8B H2BC9 TSPAN13 HOXB9 ESRP1 SULF2 IKBKE UBE2V1 AURKA MYL9 CAVIN3 H2BC5 ITGA7 MFAP4 CHRD EVPL COL14A1 SLC24A3 SCGB1D2 CDC42EP3 IGSF9B PDIA4 POLR2J3 MRPL15 CXCL17 CCL14 NRXN2 DPT SMPDL3B JPT1 MEF2C HSPB2 MAP7 MSX1 FRAT2 DPP6 TPSB2 KRT23 NRP2 KRT17 UQCR10 PDGFRA LDB2 FOXQ1 STARD5 MFGE8 PLXNB3 LARGE2 CKS2 RAC3 KIF12 TACC1 JCAD RMI2 CELSR1 TMEM125 SDC1 FXYD3 FGF7 CALHM2 GTSE1 CLDN5 ACTN1 PDK4 NPIPA9 PILRB EIF3CL JPT2 NAALADL1 PPP1R12C TSPOAP1 NPIPB5 VTCN1 GSR LCN10 TACC3 ZBTB16 LEFTY2 TTC7B STXBP1 SORBS1 NUF2 JPH2 SOX17 TNS1 PRRT2 PRR7 MRPL14 PTGER3 CDK11A RAP1B SHISAL1 CDC50B TPM1 STRADA ECHS1 SOX9 ILK ANTXR2 UPK3BL1 GEM PROM2 EEF1G LRG1 ELF3 MAL2 TOP2A FZD10 RNASEK MFAP5 AP1M2 PPP1R12B RARRES2 PODN WDR27 S100A11 FILIP1L RSPO3 HSPB6 MAP2K6 TMPRSS13 MSRB3 KDF1 DHCR24 RAP2C PHLDB2 WSB1 IL4I1 ITM2A NUSAP1 CCNB1 CSDC2 SFN NR2F2 HAND2 H4C9 MITF H2AX CST1 MXRA7 RBPMS TMEM132A PDLIM2 MACF1 PAQR4 LCN6 CALCOCO1 FKBP5 RDH10 SPP1 MPRIP RHOV TK1 RPL39 NOSTRIN KIF20A FOXJ1 PIMREG PAFAH1B3 PRR15L F11R RACGAP1 PALLD SPTBN2 MAN2C1 ZDHHC12 PDGFRB PPP1R12A NFATC4 CITED4 GPR160 DACT3 SLC25A10 LRP1 ABHD16A ARHGAP6 PID1 DBNDD2 COL6A3 FHL5 CAVIN2 GGT6 MAPK10 RNASEH2A CDS1 APOD CLDN7 FRMD6 RBM47 GINS1 PPP1R14A BCHE KCNMB1 NACC1 PCDHGC3 EGFL7 SNCA NPHP3 PLEKHS1 PRR15 GET4 TUB PKD2 CSTB HOOK1 GABARAP SERPINA1 HSPB8 HMGA1 PGD TCEAL1 NR2F6 EIF4EBP1 COL16A1 TMEM97 PRELP NOXA1 ABCC9 MUC1 C6orf132 PSAT1 KIF4A SYNPO2 SYK SKA3 N4BP2L2 SLMAP RAB11FIP4 GATA6 GJB2 NOMO2 CRB3 HBA1 FEN1 NECTIN4 THBS1 UBE2C TFPI TYMS ZWINT ALPG GPT2 FUT2 CAMSAP3 DST GOLT1A TMEM35B CLMP BSPRY MKI67 MND1 CLIP3 RIPOR2 NAP1L1 SRRM2 TSC22D3 KPNA2 SGPP2 SFRP4 LCN2 RCC2 SLC44A4 TMC5 CAPN3 C7 AQP5 EPCAM TCEAL3 EEF1D MEST S100A2 STAP2 PDLIM7 CLK1 CCL20 SOCS2 MAOB OLFM1 COX7A1 NR2F1 CRYAB NEURL1 MEX3A TLCD1 APOC1 TMPRSS4 SH3BP5 TEDC2 AEBP1 BIRC5 RIC3 CNN1 PKP3 SPC24 PAX8 IRAG1 SEPHS2 SLC29A2 ARL4C EPS8L1 DTWD1 RAPGEF3 ITPR1 LUC7L3 TPX2 RASGRP2 IGFBP5 IQGAP3 TTK TMEM238 ARMCX4 TGFBR3 MAP3K20 LGI4 NUP210 FXYD6 ZFPM2 PRRG2 FXYD1 RPS27L PDZK1IP1 SACK1H RPL36A CRABP1 PYURF TMEM139 N4BP2L1 SULT2B1 CENPF HOXD11 PCNA CDC6 NXPH3 NHERF1 CRISPLD2 CCZ1B MEIS1 GDF15 CDK1 HSD17B6 CCDC9B TGFB1I1 C19orf33 JSRP1 IQANK1 PPP1R1B TCEAL7 AHNAK FAM219B SAMD10 EPN3 ARHGEF25 SPDEF ANGPTL1 H2AC25 BBS1 EGFL8 NCAPG C1S TTC9 RPS29 CEP55 EIF3L LTBP4 TNS2 C1orf210 DEFB1 DENND3 CDCP1 CD34 SPNS1 CCNO AGR3 ETV4 ATOH8 PSMC1 CNRIP1 DSP MSI1 NICOL1 CCDC167 IGSF9 PYCR1 NBL1 BAIAP2L1 VSIR TIMP3 HMCN2 TMEM200B SLPI CLDN4 EHBP1L1 KCNAB3 RERGL CPED1 SPARCL1 MYBL2 CCND1 PLEK2 FAXDC2 LTBP3 FLNA MMP19 RASA4 ASF1B GRHL2 GPIHBP1 FBP1 ST14 TRAPPC5 TBX3 PMP22 MDK SNED1 KRT5 PEAR1 LRCH4 ALDH3B2 C11orf96 ZEB2 ABHD17C RAB23 TMPRSS2 PCP4 KLF9 GJB1 MELK PI3 HGD EHD2 BUB1 KLF2 RECQL4 DIXDC1 BACC1 U2AF1 AGRN CENPU RPRM STC2 MYLK PKMYT1 PIEZO1 AKAP13 EZR ASB2 SKA1 ADH1B PRRX1 RPL31 FOXM1 MRGPRF FGF18 SLC25A27 LAMB3 COL5A1 ECSCR PHLDA2 SDR39U1 MECOM WFDC2 ACTG2 MISP C8orf88 CXADR NDST2 TRIOBP KANK2 CYB561 SLC33A2 GGH ACTA2 UHRF1 DSG2 AURKB CDC42BPG ELN LMOD1 PODXL2 UBE2T SSBP2 RAB20 PCLAF CLEC3B DES GSDME OVOL2 SMIM22 MAP3K12 AGPAT2 PLAGL1 ADAM33 LAD1 TCEAL4
Column: Supplementary_Data2.xlsx-Sheet1-Table_SII_DEGs_between_UECEs_and_normal_tissues
Caption: differentially expressed in tumors and normal tissues, both with |Log fold-change |≥2 and P<0.05 (**Table SII**)  Supporting Data

Paper: PMC7406884
